Gene lists read by software from the paper's tables and supplementary files (Rummagene). Names were converted to human gene symbols, whatever the organism studied; row order is not kept.

Genes (9): CCR7, CD40, CD44, CTLA4, CXCR5, IL10, IL17F, IL2, LEF1
Column: v1.xml-Table_II-Name

Paper: PMC2950111
